Paper: PMC9302290
Gene lists read by software from the paper's tables and supplementary files (Rummagene). Names were converted to human gene symbols, whatever the organism studied; row order is not kept.

Column: medi-101-e29658.nxml--Gene_symbol
Caption: with the thresholds of Degree ≥ 30, Betweenness ≥ 0.008 and Closeness ≥ 0.800, **1**  Information of 12 hub targetsTNFALBVEGFAIL-6IL1BPTGS2MMP9CXCL8CCL2IL10JUNVCAM1
Genes (12): ALB CCL2 CXCL8 IL10 IL1B IL6 JUN MMP9 PTGS2 TNF VCAM1 VEGFA
